Source: Rummagene, which extracts columns of genes from supplementary tables. Genes are given as human symbols even where the study used another organism, and not in the table's order.

Genes (20): S100A1, S100A10, S100A11, S100A12, S100A13, S100A14, S100A16, S100A2, S100A3, S100A4, S100A5, S100A6, S100A7, S100A7A, S100A8, S100A9, S100B, S100G, S100P, S100Z
Column: oncotarget-09-29064.nxml--Gene_ID; oncotarget-09-29064-s003.docx-0-Supplementary_Table_2_LIST_OF_INTERACTING_PROTEINS_FROM_GOBO; oncotarget-09-29064-s004.docx-0-Supplementary_Table_3_LIST_OF_INTERACTING_PROTEINS_FROM_ONCOMINE; oncotarget-09-29064-s002.docx-0-Supplementary_Table_1_LIST_OF_INTERACTING_PROTEINS_FROM_STRING
Caption: We also investigated the prognostic value of S**1**  Correlation of S100s with survival outcomes in breast cancer patientsS100A1S100A2S100A3S100A4S100A5S100A6S100A7S100A8S100A9S100A10S100A11S100A12S100A13S100A14S100A7AS100A16S100BS100GS100PS100Z

Paper: PMC6044374
